Paper: PMC2924847
Gene lists read by software from the paper's tables and supplementary files (Rummagene). Names were converted to human gene symbols, whatever the organism studied; row order is not kept.

Column: 1756-9966-29-104.nxml--Gene_designation
Caption: identify differential expression of genes in BXPC3 cells after they were stably transfected with TGF-β**1**  Differentially expressed genes after stable TGF-β1 transfectionUp-regulated genesEEF1A1PRKCAHomo sapiens chromosome 17, clone RP13-63C9Human DNA sequence from clone RP5-827L5 on chromosome 20AKR1B10Homo sapiens 3 BAC RP11-461M2FLJ20296MGEA5 (meningioma expressed antigen 5)APLP2FN1Down regulated genesCAPZA1PLOD2PEG10HNRPDLKIAA1423Wdr1FTLSEC61BSLC25A3KIAA0759WIPI49Chromosome 16, RP11-27L11Transcribed locus
Genes (15): AKR1B10, ANGEL1, APLP2, CAPZA1, EEF1A1, FN1, FTL, HNRNPDL, PEG10, PLOD2, PRKCA, SEC61B, SLC25A3, TMEM181, WIPI1
